Gene lists read by software from the paper's tables and supplementary files (Rummagene). Names were converted to human gene symbols, whatever the organism studied; row order is not kept.

Genes (6): IL5, IL4, IL6, IL2, IL13, IL10
Column: v1.xml-Table_1-Cytokine; v1.xml-Table_2-Cytokine

Paper: PMC8319113
